Paper: PMC11814536
Source: Rummagene, which extracts columns of genes from supplementary tables. Genes are given as human symbols even where the study used another organism, and not in the table's order.

Column: HEM3-9-e70085-s003.xlsx-XF98-Unnamed_8
Genes (34): EP300, ATRX, SYNE1, ETV6, TP53, RUNX1, KMT2D, NT5C2, NOTCH1, NF1, NRAS, USP9X, PHF6, TBL1XR1, DMD, KRAS, KDM6A, RB1, FLT3, CREBBP, JAK1, PTPN11, IKZF1, ZEB2, NSD2, CHD4, USH2A, IL7R, PAX5, FSIP2, SETD2, ERG, UBA2, CTCF

Column: HEM3-9-e70085-s003.xlsx-XG111-Unnamed_8
Genes (34): UBA2, ZEB2, NOTCH1, FLT3, CTCF, RUNX1, RB1, JAK1, JAK2, EP300, IKZF1, FSIP2, PAX5, NSD2, DMD, SETD2, USH2A, PTPN11, ETV6, SH2B3, IL7R, NRAS, BRAF, CREBBP, PHF6, ATRX, NF1, USP9X, NT5C2, CHD4, ERG, KMT2D, TBL1XR1, SYNE1

Column: HEM3-9-e70085-s003.xlsx-XG115-Unnamed_8
Genes (34): EP300, CREBBP, TP53, SYNE1, NF1, CHD4, NSD2, PHF6, TBL1XR1, USH2A, PAX5, NRAS, FLT3, ZEB2, ATRX, NT5C2, KMT2D, SETD2, RB1, ERG, USP9X, JAK1, BRAF, IKZF1, PTPN11, KRAS, ETV6, UBA2, CTCF, KDM6A, RUNX1, FSIP2, SH2B3, DMD

Column: HEM3-9-e70085-s003.xlsx-XH135-Unnamed_8
Genes (32): RB1, FLT3, NOTCH1, TP53, CTCF, SYNE1, SETD2, FSIP2, ETV6, BRAF, NSD2, USH2A, KMT2D, PHF6, EP300, ATRX, CREBBP, PAX5, DMD, CHD4, TBL1XR1, PTPN11, ERG, USP9X, IKZF1, KRAS, KDM6A, UBA2, NT5C2, NF1, IL7R, JAK1

Column: HEM3-9-e70085-s003.xlsx-XI145-Unnamed_8
Genes (33): DMD, NSD2, FSIP2, FLT3, USH2A, ETV6, NF1, NOTCH1, PAX5, KRAS, UBA2, SYNE1, JAK1, SETD2, TP53, USP9X, KDM6A, IKZF1, IL7R, CHD4, EP300, PHF6, PTPN11, RB1, CREBBP, NRAS, ATRX, TBL1XR1, CTCF, KMT2D, JAK2, ERG, NT5C2

Column: HEM3-9-e70085-s003.xlsx-XI148-Unnamed_8; HEM3-9-e70085-s003.xlsx-XJ175-Unnamed_8
Genes (37): NF1, PHF6, SETD2, DMD, NOTCH1, CREBBP, FLT3, SH2B3, ZEB2, FSIP2, ERG, UBA2, ETV6, EP300, NRAS, SYNE1, CTCF, PAX5, TBL1XR1, USH2A, CHD4, RUNX1, NT5C2, USP9X, NSD2, RB1, ATRX, JAK1, KDM6A, KRAS, IL7R, BRAF, KMT2D, TP53, IKZF1, JAK2, PTPN11

Column: HEM3-9-e70085-s003.xlsx-XI150-Unnamed_8
Genes (33): USH2A, UBA2, KRAS, NSD2, DMD, ETV6, IKZF1, SETD2, JAK1, SYNE1, KDM6A, NT5C2, PHF6, CREBBP, RUNX1, USP9X, NF1, TP53, IL7R, ERG, EP300, KMT2D, CHD4, RB1, PTPN11, NOTCH1, CTCF, FSIP2, JAK2, PAX5, FLT3, ATRX, TBL1XR1

Column: HEM3-9-e70085-s003.xlsx-XI162-Unnamed_8
Genes (35): IKZF1, KDM6A, NRAS, FSIP2, ERG, NT5C2, ETV6, CTCF, EP300, NF1, JAK2, SETD2, TP53, PHF6, JAK1, DMD, USH2A, RUNX1, PTPN11, TBL1XR1, NSD2, FLT3, NOTCH1, CHD4, USP9X, BRAF, ATRX, RB1, SYNE1, CREBBP, UBA2, IL7R, SH2B3, KMT2D, PAX5

Column: HEM3-9-e70085-s003.xlsx-XI167-Unnamed_8
Genes (34): ATRX, JAK2, USP9X, CHD4, NT5C2, FLT3, EP300, UBA2, SYNE1, IKZF1, RB1, ETV6, TP53, NF1, PHF6, NSD2, RUNX1, KDM6A, KMT2D, PAX5, JAK1, ERG, DMD, CREBBP, NRAS, SETD2, CTCF, NOTCH1, BRAF, FSIP2, TBL1XR1, SH2B3, PTPN11, USH2A

Column: HEM3-9-e70085-s003.xlsx-XJ176-Unnamed_8
Genes (32): IL7R, CTCF, DMD, FLT3, EP300, PTPN11, RB1, JAK1, CHD4, JAK2, PAX5, PHF6, ETV6, SYNE1, FSIP2, KDM6A, TP53, UBA2, USH2A, ERG, CREBBP, ATRX, NT5C2, SH2B3, NOTCH1, USP9X, NF1, TBL1XR1, KMT2D, SETD2, IKZF1, NSD2

Column: HEM3-9-e70085-s003.xlsx-XJ178-Unnamed_8
Genes (36): TP53, ERG, UBA2, JAK2, RUNX1, FLT3, PAX5, PTPN11, CHD4, DMD, PHF6, NOTCH1, NT5C2, NF1, KRAS, NRAS, FSIP2, SETD2, KDM6A, JAK1, USH2A, RB1, IL7R, EP300, CTCF, SYNE1, USP9X, ETV6, TBL1XR1, CREBBP, NSD2, SH2B3, BRAF, ATRX, IKZF1, KMT2D

Column: HEM3-9-e70085-s003.xlsx-XJ180-Unnamed_8
Genes (34): NSD2, NRAS, DMD, PHF6, PTPN11, PAX5, UBA2, NT5C2, FLT3, FSIP2, CREBBP, KMT2D, USP9X, EP300, IL7R, KDM6A, ETV6, CTCF, KRAS, ERG, SH2B3, IKZF1, TP53, NOTCH1, RB1, JAK2, USH2A, ATRX, SETD2, SYNE1, NF1, TBL1XR1, JAK1, CHD4

Column: HEM3-9-e70085-s006.xlsx-XJ176_variants-Unnamed_8
Genes (32): NF1, ETV6, CTCF, RB1, UBA2, EP300, PHF6, CREBBP, SH2B3, KRAS, FSIP2, USP9X, NT5C2, NOTCH1, JAK1, USH2A, ATRX, JAK2, SYNE1, FLT3, PTPN11, DMD, TBL1XR1, IL7R, CHD4, ERG, KMT2D, NSD2, NRAS, IKZF1, PAX5, SETD2

Column: HEM3-9-e70085-s002.xlsx-XG111_D0_XEM_variants-Unnamed_8
Genes (32): IL7R, SETD2, SYNE1, EP300, NOTCH1, UBA2, CTCF, CHD4, ETV6, NF1, ATRX, USH2A, KMT2D, CREBBP, NT5C2, FLT3, USP9X, PHF6, JAK2, DMD, JAK1, TBL1XR1, NRAS, IKZF1, ERG, RUNX1, NSD2, RB1, PTPN11, SH2B3, FSIP2, PAX5
